Source: Rummagene, which extracts columns of genes from supplementary tables. Genes are given as human symbols even where the study used another organism, and not in the table's order.

Genes (8): DNMT3A, SF3B1, SMC3, CBL, SETBP1, RAD21, TET2, ASXL1
Column: v1.xml-Table_2-Gene

Paper: PMC13719782
